Paper: PMC9449120
Source: Rummagene, which extracts columns of genes from supplementary tables. Genes are given as human symbols even where the study used another organism, and not in the table's order.

Column: Table_2.XLSX-uni_trainCox-id
Caption: = 245. First, 201 genes correlated with patient prognosis were found by univariate analysis (**Supplementary Table 2**)  201 prognostic genes through univariate Cox analysis  Click here for additional data file
Genes (165): ABCA6, ABCA8, ADAMTS8, ADH1B, AHSG, ALOX15, ALX1, AMPD1, ANLN, ARHGAP11A, ASPA, ASPM, AUNIP, AURKA, AURKB, BEST3, BUB1B, C1QTNF7, C4BPA, C6, C7, CARD14, CCL23, CCNB2, CCR6, CD1C, CD1E, CD40LG, CD48, CD52, CDC20, CDC25A, CDC45, CDCA3, CDCA5, CDT1, CENPA, CENPE, CENPF, CHIT1, CHRDL1, COL9A3, CPA3, CREG2, CTSG, CTSH, CX3CR1, CYP4B1, DEPDC1, DES, DTHD1, E2F7, ECT2L, ESPL1, EXO1, FAM131C, FAM216B, FCER1A, FHL1, FLNC, FMO2, FOSL1, FOXD1, FOXM1, GAPT, GCLC, GGTLC1, GTSE1, HJURP, HLA-DQB2, HLF, HOXA13, HOXA9, HOXD13, HPGDS, HPSE2, HPX, IFNE, IGF2BP1, IGF2BP3, IL33, IL5RA, INMT, IQGAP3, IRX4, ITGA8, JCHAIN, KIF14, KIF18B, KIF23, KIF2C, KIF4A, KIFC1, KLRB1, KREMEN2, KRT81, KRT83, LYPD3, LYZ, MAMDC2, MFAP4, MGAT5B, MGP, MKI67, MROH9, MS4A1, MS4A2, MYBL2, NCAPG, NCAPH, NDC80, NEIL3, NTRK3, NUF2, NWD1, OGN, OIP5, OR14L1, ORC1, P2RY12, PIMREG, PITX3, PKHD1L1, PKMYT1, PLK1, PRC1, PRDM13, PRG4, PRR11, RGS20, RHOV, ROBO2, RRM2, RSPO1, RUMY2, RUMY3, SACK1A, SACK1F, SAPCD2, SCN7A, SERPINB5, SFTPA1, SFTPA2, SFTPC, SFTPD, SKA1, SKA3, SLC6A17, SLIT3, SPAG5, SPATA18, SPC24, STC2, TCF21, TEDC2, TESMIN, TH, TICRR, TPX2, TROAP, TTK, UBE2C, UHRF1, VEGFD, WDR62

Column: Table_1.XLSX-gene_set1-GOMF_M7G_5_PPPN_DIPHOSPHATASE_ACTIVITY
Caption: were extracted from previous report (23) and three m7G-related gene sets in MSigDB database3 (**Supplementary Table 1**)  Three m7G-related gene sets  Click here for additional data file
Genes (8): DCP2, DCPS, NUDT10, NUDT11, NUDT16, NUDT3, NUDT4, NUDT4B

Column: Table_1.XLSX-gene_set2-GOMF_RNA_7_METHYLGUANOSINE_CAP_BINDING
Caption: were extracted from previous report (23) and three m7G-related gene sets in MSigDB database3 (**Supplementary Table 1**)  Three m7G-related gene sets  Click here for additional data file
Genes (12): AGO2, CYFIP1, DCPS, EIF4E, EIF4E1B, EIF4E2, EIF4E3, GEMIN5, LARP1, NCBP1, NCBP2, NCBP3

Column: Table_1.XLSX-gene_set3-GOMF_RNA_CAP_BINDING
Caption: were extracted from previous report (23) and three m7G-related gene sets in MSigDB database3 (**Supplementary Table 1**)  Three m7G-related gene sets  Click here for additional data file
Genes (19): AGO2, CYFIP1, DCPS, EIF3D, EIF4A1, EIF4E, EIF4E1B, EIF4E2, EIF4E3, EIF4G3, GEMIN5, IFIT5, LARP1, LSM1, NCBP1, NCBP2, NCBP2L, NCBP3, SNUPN
